Source: Rummagene, which extracts columns of genes from supplementary tables. Genes are given as human symbols even where the study used another organism, and not in the table's order.

Genes (1845): WSB1 SLC25A51 SLC1A3 HERC2 NDUFA10 LMTK3 ELP2 STRADB NPIPA9 FBXL2 SPG7 PIP4K2C C19orf12 DUSP22 PRKRIP1 EIF4A1 ZDHHC2 SORCS1 EEF1B2 CSNK2A2 ZNF335 SPARCL1 HGSNAT SIMC1 RTL6 GPC1 RGS11 KCTD9 ZBTB10 SCLT1 NYAP1 NOTCH2 CHMP3 BLCAP COMMD4 KCNJ3 ZNF248 UBAP1L MORC3 ARHGDIG EDIL3 SPRED1 DIP2C CBFA2T2 CPNE3 MAGI1 DIMT1 ATP5IF1 GIPC1 KIAA2013 IPO5 CTNNA3 ABCA5 MICU1 NSG1 PLXND1 ADGRV1 NNT CBLN2 ALPK1 SMG5 SIRT7 CHMP4A KIF3B SNAP23 CTNND1 RPL37 CLSTN1 CCSER1 HES1 LSM11 FRK RBMS1 EEF1AKMT2 FBXO15 CNBP MAFG SIRPB1 TMSB10 SMARCA5 CHTF8 RBM26 ZCCHC14 DUSP7 PUM2 CLCC1 SPATA13 TMT1A TM6SF1 SELENOT SOCS5 WAC SEC16A CD276 FLOT2 ETF1 RBM7 COA8 GALNT2 NUTM2D CDH12 ZNG1A SLC6A7 LIMCH1 IGF2R PGAM5 NECAP1 CAMK2D IGIP ATP5F1D TENM4 MAP3K7 PPP3CB TM9SF1 SEMA6D DST TLDC2 METTL2A FGF14 MED28 NOL7 MYSM1 SNRNP27 USP4 CTNNA2 APC2 ZNF746 SGTB PYROXD1 RBM4 RAB31 BEST1 DDX17 LHX2 IARS1 GRK4 ITSN1 LRP1B RFPL2 ZSCAN30 CYP46A1 PCDHA4 FKBP3 PDE4DIP KYAT3 TAF1D CCNG1 C13orf42 MTSS2 YPEL4 CSNK2A3 FAXC SH3GLB2 PARP11 SKP1 RBSN PEX26 FYN SETMAR SFXN1 RALGAPA1 FSIP2 RIMS2 ATXN3 SYT15 PPME1 MAP1B TMEM170A RPS20 MKLN1 GPI LRRC28 ZNF219 GRK3 PLEKHA1 TMEM59 HOOK3 HOMER2 PPP3CC PCDHA2 ACVR2A MTCH2 NPC1 RING1 CROCC KPNA4 DENR TRIO IFT70A C2orf72 RBM14-RBM4 PTEN ANKRD18A ARFGEF3 ZIM2 SPTAN1 CERS6 SOBP MAST3 PPP2R2B GFOD1 UBE2D3 CNTNAP3 GSK3B PDE4B VPS16 PKM PPP3CA ZFP36L1 RPL36AL NFIB TBCB PPP2R2A ENTPD1 SV2B TMCC1 NFIA SETD3 TMED7-TICAM2 ZNF417 ZNF585A DARS1 BLOC1S6 ZFAND5 CADPS ZNF121 TMBIM4 HP1BP3 SORT1 ATP5MC1 PTPRA GTPBP1 SLC25A3 CPSF6 APP UNC79 ARL17A SUMO1 DNAJC16 PKD2 NRXN3 MAGI2 POLR1E SYNC MAP1A SUN1 FAM133B GRM2 CES2 MARK3 PLXNB2 ARHGAP32 ANKRD36C MRAS ADD3 TMEM120A PZP PVRIG TTC28 ICMT RRAGD SEZ6L ATG10 AMD1 EDARADD ZNF91 FER CASKIN1 STAM2 CYLD WHAMM SLC35F5 MXI1 EIF4EBP2 PHC1 SNRPN NUP98 PCF11 PPP1R16B LMO4 SESN3 RSL1D1 ABR HSPA5 RBL2 CEP170B SCN3A DCTN4 CLASP1 HSP90AB1 RERE VPS53 ATP5F1A IL17D IPPK PPP1R9A SAV1 RBM6 MFN1 EIF4E2 ZBTB47 NEDD8 TOMM40 KIDINS220 MTA3 M6PR TMED7 MAPRE1 ANKAR ZNF114 GPALPP1 MOBP CDH13 HAVCR2 RPRD1A NAB2 FAM13C ARMC8 ANKRD36B RGS7BP ARHGAP21 FOXO3B CCDC136 PTN AAMDC ACADSB ZBTB11 THAP12 SEPHS1 ZNF397 ABCC9 NBPF3 ARHGAP27 OTUD3 NUS1 GYPB NSUN5 NTRK2 ZNF106 ATMIN OSTC RIMS3 SLC8A1 ARL2BP MTPAP POGZ KIAA1143 BRWD1 RALBP1 FAT3 XKR8 NIPSNAP1 WASL PRUNE2 TMCO1 DNAJA1 INTS4 AK5 SQSTM1 CYB5D2 CCDC122 RAPGEFL1 ETFB TUBGCP2 PSMA2 PTPN1 WDR33 KLC4 FASTK LDHB NRCAM ERVK3-1 SSBP4 CELF2 BRD2 RSRC1 NFIX TOM1L1 NADSYN1 TGOLN2 SCFD1 GOLGA2 HMGA1 DTNA CWC27 SERINC1 FBXO21 TMTC4 EZH1 GTF2H2C FAM153A ZNF718 MYT1L ABHD17A FAM86B1 CADM1 ZNF140 GNAS KIF5A CREB3 SNAP25 YAF2 DICER1 ID4 ESR2 TRAPPC9 RNPC3 FARS2 PHF10 CDH22 NLGN1 NEGR1 ZNF845 BLTP2 STAG1 RASA4 ZMIZ2 ACOT2 IPMK GOLGA8B WDR7 CDK8 MYH14 SYT11 FOXP1 CD68 RTN4 RAMAC SRSF2 SHANK2 POFUT3 KIF27 FOCAD STAT5A APPL2 LOC124900286 UBE2K PLCH2 SFXN5 PEA15 EHD3 UQCRQ MIPOL1 NPTX1 FCF1 PEF1 MYO3B ANK2 TERF1 FTO HYDIN POU6F1 ROCK1 AP3S1 NPAP1 CCDC14 ETNK1 MBTD1 EIF4A2 GNPNAT1 SUN2 NADK2 KCNIP2 MRPL50 GLG1 YWHAZ STX1B SDCCAG8 ZNF689 SHISA9 EMB EEF2K CNTN2 UHRF2 NBPF1 ABHD2 TCERG1 SARS2 HIPK2 BACE1 NCAM2 TBCEL THOC7 MEF2C SLC9A4 RASA1 ZNF641 WNT5B RYK TRABD2A CRTC1 CEND1 CDR2 NCSTN AJAP1 ARHGEF11 YWHAE LMF1 HAPSTR1 SLAIN1 SLC24A1 WBP2NL TVP23C-CDRT4 TNPO1 YIPF4 SLC45A4 GRIN1 BLZF1 BTBD3 KCNMA1 KIF3A VPS13A KCTD12 UBC ATP8A2 NCOA1 GFOD2 SLC1A2 ANKRD36 MYADM RPS3A NKTR MANEAL TVP23C CENPK AKT3 SCD ADAMTSL3 ADGRL3 GRIK2 WDR17 ZNF506 GALNT1 STIMATE PLCB1 ITPKA ZNF468 ZNF875 RBM33 CHFR PCDHA8 PLEKHM3 TCF4 RBBP4 DOCK3 PSAP AKAP11 ULK3 NPTXR RNF138 RNF157 NEDD8-MDP1 SLC35E1 SEMA5A HMBOX1 DMAC1 GDF11 ESYT2 SMPD4 KCNQ1 TBC1D5 PILRB SYNE2 ARL5B ACOX1 FAM228B ZNF587B STUM ZNF736 THRAP3 ANKRD13A HIPK3 ENSA GATD3 RANBP9 NALF1 CD59 EIF4E3 PCLO CATSPER2 NDRG4 GTF2A1 EIF2AK2 NXPE3 PAQR3 PRNP DDX1 RANBP3 LRRC7 TAPBP FAM184B PHF24 KCNQ3 LETM1 KCNH7 SRGAP2B PCDHA5 NLGN2 FAM135A CHMP2A NEK4 PPP2R2C MRPS30 IFNGR2 RILPL1 AXDND1 SBDS RAB1A FLT4 LIPA CNTNAP3B ATP6V1C1 CADM2 MSANTD4 RNF4 ANKRD30BL YPEL1 AKNAD1 EAF1 DPY19L1 REST SRGAP2C CAMK1D UFM1 RSRC2 DNM1 GFPT1 MBD1 DIP2B WSCD1 CEP350 IFI6 ACTN2 THRA GALNT13 PDZD8 GTF2F1 CSNK1G3 PBX1 KCNT1 STARD5 HIF1AN STAU2 HRH3 NUP50 UFD1 ARHGEF12 UBXN2B SPDYE2B SLC25A27 CHURC1 CXADR UNC80 GAREM1 ATRNL1 DHFR2 PIK3CB STMN1 CALM2 YARS2 DHDDS SPCS3 PRRC2C RGPD5 PGAP6 GOSR1 GGA2 FSD1L VMA12 HMGCS1 BRD3OS RASSF4 SEPTIN8 ZNF592 SENP6 AFTPH GIGYF2 PTPN11 PEDS1-UBE2V1 MTCL2 AKAP17A DMTF1 BTBD9 TIMM13 GATD1 CISD2 SGIP1 SLC35A3 MRNIP ELF2 CARD8 ISOC2 JARID2 ELF1 BBS2 CDK11A LIFR PTPRD HES4 L3MBTL2 SGO2 HCRTR1 UPK3B RRAS2 SDHA PIGX SERHL2 NPIPB11 TVP23B PEDS1 WASHC2C CHURC1-FNTB STIMATE-MUSTN1 PCDHA7 RAE1 IFIT3 RTN1 ZSWIM6 PTPRZ1 SLC44A1 ZNF586 TOMM20 TPPP RGPD8 CTDSPL NDUFAF4 LYRM7 NUDC PSMD12 SLC39A7 SLC2A13 ZNF28 ARHGEF7 RBM5 MAML2 KLF6 SIK3 ATG12 FAM13B APPBP2 PCDHA3 MCM4 BBOF1 MKRN1 ZNF493 MGAT5 STOX2 RPL27 PSPC1 VHL CARS1 STMN3 CDC27 AMY2B WNK2 AP1B1 NKIRAS1 ASCC3 USP46 LAPTM4B C1orf115 COQ7 IPO13 WARS2 YWHAB PAIP2B ABI2 POFUT4 ZNF141 C5orf63 TPD52L2 REPS1 SCD5 ATP1A2 MINK1 OSBPL8 RCBTB1 PPIL1 GABRB3 PGPEP1 EXOC6B OPCML NPIPB4 ASH1L DENND4A PSIP1 WNK1 SRSF6 SLC9B1 SBNO1 ZNF471 TMEM38A SULT1A3 SPNS2 ZC3H3 SFMBT2 RWDD4 RABGEF1 RBFOX1 CACNB4 FRY CAP1 TICAM2 GRAMD1A ISLR2 DOCK1 TANC2 CPE RGPD1 NICN1 NFASC FAHD2B CYBRD1 PHRF1 CHD2 NPIPA8 TAGLN2 UGT8 PCDH9 ORC6 ZFP14 DENND5B XPO1 CLASP2 RGS7 FMNL2 STX18 MRPL47 NOVA1 MAB21L3 EEF1D NCS1 GRM7 GSR PCM1 POMT1 TEAD1 ZNF181 SCGB2B2 ZNF362 CKAP5 CNPPD1 PLEKHM1 TSPAN3 CCNK MAP6 FOXG1 MRPS10 COPS2 PPM1F CRYZ ADNP SMG1 PLEKHG1 ATP5MC3 SP1 CADM3 CACNA1D ANKRD65 FBXL14 MXD1 OLFM2 IFT70B GOLM2 NKAIN2 TBCCD1 KLHL12 TRA2A PUM3 KDM4C KIAA1328 PUM1 GATC ZNF337 KANSL1L NCALD PDXDC1 PLGLB1 TTLL7 CCDC24 SPAG9 TMEM231 FBRSL1 ATP9B TMEM223 ZC3H6 MPRIP C1orf35 MT2A C8orf33 ZNF708 PIGH DUSP16 XPOT TYRO3 HRNR CCZ1 ZMYND8 IQSEC3 PACRGL SORBS1 FAHD2A GALNT18 NOP53 NOVA2 AGPAT4 NPIPB5 PRKRA FAM168A TCAF1 ZNF445 FBXO34 NRG3 CKMT1B TNRC6A LRRTM4 SLC4A4 SND1 FAM193B SRCAP ATG4B MYORG RPS16 FMC1-LUC7L2 PRR4 SMARCA4 DCAF8 ZNF880 PAK2 CLP1 RGMB GOLGA3 NFIC BCL2L14 ACTA2 ROBO2 PINK1 TRIM9 GSN OSGEPL1 PGAP1 TMEM165 ZNF783 ZFYVE16 NBR1 CLOCK ZYG11B KHDC1 TMED10 NSG2 CORO1C TMX4 CA11 SCG3 ZNF439 CDC26 SPPL3 SPEN ZNG1B ABCF1 CTNND2 RYR2 EIF2S1 LPGAT1 AP3S2 ANXA11 FBXL17 HDGF FAM234B FTH1 RBM39 FRRS1L TSPYL1 PHAX UBE3A GTPBP6 TATDN2 RICTOR CEP250 CNTNAP2 HPS4 DGCR6 MRPL48 FLRT2 PCCB RCN1 ZNF611 NEDD4L GDF9 DAZAP1 PAQR6 DIRAS1 CCDC82 COX18 MCFD2 AVL9 OCIAD1 JMY PRPF8 FKRP DCAF6 DSE SMAD2 EXOG PHACTR4 IL4I1 SMAD9 PABPN1 CHST15 RNF19A PCDHA6 RPL15 PPP1R12A TUNAR CYCS DSCAML1 ANKH CXXC5 AMFR RBAK DOCK4 ACTB NPIPB2 HEXIM1 ZNF83 SMAP2 GDI2 ERCC3 ACSL3 ADGRL1 SON SAMHD1 KIF2A CRTAC1 NEDD4 CEBPZ DDX19A AMT DNAJC5 FMO5 TSC22D1 TATDN3 HERC1 SESN1 SF3A3 P4HA3 ERBB4 BDH1 LAMTOR3 CIAPIN1 LMAN1 UPK3BL1 TXNRD1 PLXNB1 HLA-DPB1 STAT1 MTDH PDIA3 ZNF609 THOC5 ABLIM1 RABL2B AGBL5 SPECC1 UGCG RPL32 UNC5A HTT TRPM7 CACNA1A FAABTP ALDH6A1 KCNH1 GRIA1 PHF21A SLC6A17 ELFN2 KLHL26 CBX5 TTC3 C12orf76 PPM1B INO80E AMER2 ZNF317 CAMK4 ZMAT3 ATP2B1 PYGB FBXO3 ZNF701 ASTN2 RXRB VPS13B ATM TRIM61 ZCCHC7 PHC3 GMFB TNRC6B SYNJ2BP-COX16 PARP6 SNRNP200 SLC38A6 HLA-F C1orf146 CEP68 PCDHA11 BIRC6 CHRM3 ANKRD12 ME1 NUDT16 ZNF785 PDPK1 PPIA GON4L POLR2J2 SUZ12 VPS29 CEP72 PLEKHA2 ZNF638 SNX1 TNFRSF6B CTNNBIP1 MLLT3 LPXN GRIA2 TJP1 THAP4 DLST MARCHF6 RALYL VWA5B2 EPM2AIP1 SIRPA PAPOLA CREBBP SMC5 MAPK9 CPD SDC3 ANO5 CACNA1E COX20 PRODH SECISBP2L LMTK2 ULK1 NREP VKORC1L1 YTHDF3 NIPBL HYCC2 LAPTM4A ZNF773 RBM48 CFAP126 STRAP ZNF419 PRDM4 RPL24 CDK11B FAM120B MIMS2 OSBPL1A FAM110B KAZN ZNF529 PHF14 SUMF1 MDGA2 RFPL1 VPS13C FBXO17 KAT2A ANKS1B H2AZ2 WASHC2A UBLCP1 GOLGA8S POLR2E KIAA0930 INIP MAN1A2 ACOT13 CCNI CYFIP2 POMZP3 SCN1A CSMD1 HCN2 ARF3 ZNF655 THBS2 SYS1 MDH2 CCDC126 MIGA1 HSD17B1 DSEL CIC GLS DNM1L NAP1L1 PCDH7 ANKRD17 CADPS2 KIF1B ZNF324B ZNF710 CKMT1A PLEC CTTN DDI2 STRC COPS7B USP5 MZT2B IFNAR1 TNFRSF21 RTEL1 CACNA1B NEFM ZNF322 AK4 DNAJA2 RABL2A LRRC37A2 MYO18A SLC30A4 COG3 BMPR2 DMGDH HDLBP KCTD18 DDX6 EXOC3 ZNF587 SLC43A2 NIBAN3 CEP78 PREP GATAD2B GPLD1 STK35 PI4K2B ETFA PHTF1 QKI WIPF3 LONP2 FMN2 PABPC1 SESTD1 PTPRS ZNF33B CCDC144A KCNIP4 CREBZF FRYL GPR37 SLC24A2 PA2G4 C1D PTMA PCMTD2 SACS CAND2 AHNAK NABP2 ATP2C1 TAS2R30 SLC35E2B LRRC41 RBM14 WDPCP DEFB109B HIRIP3 POLK HERPUD2 AKT2 INTS1 RPS23 GABBR2 CCDC6 PCNP SPTLC1 S100B LRP6 DFFA NOMO1 BRD3 FMN1 GOLGA8A RAPH1 PDAP1 LIN7C SPRN ODF2L FZD3 ARL10 TRIP12 FAM107A CDC42BPA ANKRD10 PSMB2 RCC2 PIK3R1 ZMYM4 NUCKS1 LARP4B PEG3 H1-4 DCUN1D1 SPATA31G1 C3orf62 TTC21B DCAF10 OGDH LCLAT1 ADRB1 KLHL24 MAP4K5 DONSON STAMBPL1 FBXO11 CAPN14 BCL2L2-PABPN1 DBT PPP4R2 GRID2 CCDC88A SLC25A23 KIAA0513 MXRA7 VEZF1 COA6 RASA4B TMEM167A AGGF1 LHFPL6 ZNF626 SCAMP5 GOLM1 NFX1 CAMK2B PMS2 CNTN1 HLA-B PER3 MARK4 STRBP SNRPD3 MAP3K10 CD47 EPHB6 HNRNPU EIF4B TBK1 BLTP1 R3HDM1 RAB3GAP2 PKD1 UBE2M SNAPC3 GUCY1A2 CSNK2A1 LRRC37A3 SCAF8 ASPHD2 GOLGA7B LRRC49 PABPC4 RGS2 MICB METTL6 HYOU1 AHR PRKAR2B C19orf25 SURF4 CEBPZOS IGFBP7 NBEAL1 SELENOH MYO6 MAD2L1 ELAVL4 ZNF780A RCC1 HAS3 LRRTM1 ERI2 SIL1 RPLP1 STX7 ZDHHC11B CTBP2 SEL1L ZNF207 CCNI2 ADCYAP1R1 SRP9 CDS2 EIF4E DENND1A NFAT5 IRF2BPL ANXA7 LSS ATL3 SUDS3 TCEA1 WASHC1 ACBD7 ZNG1E SERF2 SLC39A5 FSTL4 BPTF IFT88 ATXN2 PPP1R14B PDE4D UBE2H EDEM3 CAND1 C11orf65 SEZ6L2 ZDHHC11 GCC2 SNTB2 ATP9A SDHD H2BC4 DPY19L2 HNRNPUL1 CDH10 PRXL2A LONRF2 ZSWIM7 DACT3 SH3D19 ZFR YES1 IFT122 MAPT CSNK1A1 DGCR8 UBE2R2 KIF21A HADHB STK39 LRRC37A BMP2K PTPN18 IRGQ TMEM135 PDE8A CAB39L XRN1 RPL7L1 DNAJB14 SEMA3C DLG2 ZBTB44 USP6 NPIPB13 R3HDM2 CFAP54 SLC25A29 CSPG5 WDR6 FDX1 FAM185A SERINC4 KIF21B TENT2 SEMA4D TK2 RAB14 AEBP2 TSPOAP1 MAP2K4 NDUFC2-KCTD14 TNFAIP1 PNRC1 TSPAN31 SMC3 RRP36 SARM1 DAPK3 CASP8AP2 MRFAP1L2 CDH2 PNISR DUSP8 PSMA6 ZXDC CERS4 SLC30A6 OTUD4 ARB2A SBF1 NECAB1 MBNL2 MIGA2 IPO7 UQCRC2 NELL2 LUC7L2 INPP5E RGPD3 KCNQ2 SMURF2 UCHL5 RAB39A ARL4A DCAF16 RIMS1 KBTBD6 ZSCAN32 NCR3LG1 RRP7A PHYHIPL NNAT TRIM2 KCNC2 AKR7L RHOB FGF12 ANKFY1 ERC2 DMXL1 ZNF507 STRN SPDYE1 NUP155 PPWD1 HMGN2 H3-5 METTL2B ITGB6 TAF4B GCSH NDUFB5 OGFR ZNF814 CRY2 PRICKLE2 CRLF3 RETSAT PJA2 SCN1B CTNNAL1 ZNF584 CRYL1 PDCD7 KCNN2 VSTM2B N4BP2L2 SURF1 MPHOSPH8 PSPN ADARB2 HDAC5 MYLK CPEB4 MED13L ZNF254 COPA IVD BTF3L4 HLA-E TSGA10 ERC1 AHNAK2 B4GALT2 UBE2V1 RAB21 MFSD6 ACADS IFRD1 RAB11FIP4 SMIM14 PCDHA1 BCAT1 STAG3 PLEKHA5 HDDC2 ITSN2 PLEKHH1 MNAT1 SYT1 EXOSC6 DNAJC9 NPIPA7 SPRYD7 BOK RUNX1T1 JRK HNRNPC SSR3 BOD1L1 HSD17B4 SDHAF4 DPP6 CMSS1 CIPC TMEM45A LRRTM3 ARL17B C1QL1 PARP8 DNAJC6 HLA-C CFLAR TRMT5 ATP6V1A OSGEP CNP TBL1XR1 NFE2L3 EPN2 GNAQ ZNF33A PTP4A2 ZCCHC2 GRIA4 ZFAND1 ANK3 PRR36 CCAR1 SARS1 FRG1 CDK13 UQCRB CHPT1 MACF1 ZNF704 ZNRF2 NBPF20 ZNF37A DCUN1D2 COQ10B NDUFC2 SEC31A TCP11L1 GARRE1 EPB41L1 RPP14 DBNL SCAMP1 GPM6A RFTN1 DPP10 FLNB RBBP6 TRAK2 SEPTIN7 PAICS ZNF721 IST1 RB1CC1 SAR1A PANK3 G3BP1 CAMTA1 KCNJ9 WBP4 C17orf75 FLCN RBL1 AIDA SH3PXD2A SPATA22 H2AC6 SLC2A11 TRIM69 RBM15 TMEM50B ZNF639 GMPR2 MFSD11 FUT1 HTD2 OPN3 COMT DUSP3 PAK1 UPF3A POM121 MRPS16 SGCB ANKRD40 NUP153 NCOA6 DCLK1 NAV1 RORA PRKCI POLR1A RTF1 TLK2 ZNF148 TYW1 DPH7 PHKG2 DGKI CALM1 LNPK KPNB1 PDPR MDM4 AGAP9 STX6 NUAK1 CABP1 CHL1 RAVER2 GIPC2 HYAL1 HDGFL3 TPI1 CIAO2B SSR1 CGGBP1 DESI1 ZNF107 UBE2D2 ADAR CLN8 TPRG1L NUP62 MAP7 ACSL6 LSAMP CELF1 CHKA ARPP21 CAMSAP1 RSKR RGPD6 FBXO33 TMEM230 BRD9 STK4 CHORDC1 C2CD3 PKP4 PDE1A OXNAD1 PAFAH1B2 RTN3 XPO4 OGA TAOK1 C5orf22 APOL4 FNBP1 LZIC CUL7 TMEM178A NRXN1 BMS1 PCDHA10 ZNF462 MARCKSL1 CCNT1 CCPG1 KIAA1958 ENAH KCNA1 CRYM PTPRT NPEPPS GM2A MATR3 HIGD1A PGM2L1 GPR155 ANXA2 GBP5 KCTD7 PEX6 RAD1 HDAC3 NALCN NPIPA1 ATG16L1 ASPA ALMS1 KLC1 FAM220A VAMP4 THY1 KSR1 TMEM63B RBMXL1 ARF6 MAPK10 BASP1 RSL24D1 TMX2 TRIB2 CYRIB SAMM50 CRCP CPEB3 LPP COG6 PCDHA9 ADGRB3 UNC45B GLUL TUBB4B NRAS EIF2B5 TULP4 ZNF608 FOXO3 CNR1 CYRIA DPYSL2 CELF4 C3orf49 COX4I1 EPS15L1 VPS4A ENDOD1 BIN1 COG8 MBOAT2 DLGAP1 DCUN1D3 ZNF286A LYPLAL1 VSTM2A SPTBN4 REDIC1 LRRC37B LITAF ZNF440
Column: NIHMS1534152-supplement-5.xlsx-ASE_ENSG-cx_asd
Caption: control groups providing further confidence in the reproducibility of these results (Fig. 3c and **Supplementary Table 3**)

Genes (1523): USP6 RNF146 PLCL1 SMARCA2 TNPO1 HGSNAT MRAS ATXN2 BLCAP TSGA10 CDH12 SMC3 MRPS22 NDUFB5 CACNA1B WNK2 BMPR2 GALNT13 LDLRAD4 PCDHA5 CPNE3 PCDHA2 SRSF2 TRUB2 ZNF28 RBMS1 PCLO SRGAP2B STRAP LMO4 HPS4 ADAMTSL3 KIF3B SEMA6D GRK3 ACTN2 RYK ANKH BPTF HRNR SNRPD3 MED28 KIF21B SNAP23 PTPRZ1 AJAP1 GUCY1A2 RCC2 UCHL5 ZYG11B CRTAC1 STUM ATG4B SNRNP27 ANKRD40 GIPC2 RPS3A TLCD4 VKORC1L1 GDI2 ZNF148 ATP5MC3 RAB11FIP4 ARL10 FAM107A CDK11B IVD TRIB2 ABCC9 BRD3OS MRPS30 ZNF493 IPO5 ZNF419 ADD3 GTF2H2C ARHGAP32 KCNIP4 SFXN5 LONRF2 ZNF655 MZT1 SUZ12 MRNIP NTRK2 ANO5 ACACA TRIM61 PLEC C3orf62 CALM2 ACOT2 ZNF701 NFIX XRN1 ANXA2 ETFRF1 NCALD SKP1 PPWD1 PPP1R42 BEST1 ZNF181 NPEPPS UBE2H SSR3 NEK4 RABGEF1 JOSD1 MRO TMED4 CERS6 MZT2B MAPRE1 IGIP PRICKLE2 ARL6IP4 ADGRV1 MTSS2 MPHOSPH8 MARK4 ZNF420 GPM6A CTNNA2 ZNF37A CCPG1 RCN1 ATG16L1 SYS1 SEMA4D ABHD14A-ACY1 HDLBP RXRB XPOT SH3D19 TBL1XR1 DPY19L2 SLC25A12 SIRT7 HYCC2 TRIM9 PEDS1 ZNF322 PCDHA4 CLPX MSANTD4 FGF14 CENPK PSIP1 PDE4DIP C2CD3 ZNF529 VMA12 SDHA PARP6 CNBP APC2 OAZ3 ICMT EPB41L1 WDR6 TJP1 RPL37 GIPC1 CAMK4 MACF1 TTC28 AP3S2 TMEM178A PPP3CC RCBTB1 DPY19L4 C11orf65 TYW1 HTT KCNN2 TAF1D PSMD12 DOP1A ABR MFN1 DPH7 GOLM2 FARS2 AP1B1 LIPA STX1B MT2A FMN2 NEDD8-MDP1 EIF2AK2 ABCB9 ZNF91 RBSN WDPCP SHANK2 MAN1A2 FSTL4 SEC23B ZFP14 NEFM GNPNAT1 ACOX1 APPBP2 HNRNPUL1 STARD5 TAPBP ZNF248 CES2 DNAJC16 PUM1 ADAR FBXL14 GCFC2 MFSD11 MRTFB KHDC1 SNX1 CDK8 LITAF NIPSNAP1 KDM4C RTN1 PCDHA9 RBM7 PSPC1 CYP46A1 CBLN2 TMEM144 ATP8A2 ZNG1A GRIN2B CTTN DAZAP1 SSBP4 ZNF875 CNIH3 CMSS1 MYO1D PIP4K2A SLC35E2B GCAT TANC2 SYNC HIGD1A HAPSTR1 HADHB GRM2 ID4 MAP4K5 CDC26 DIPK2A C8orf33 GBP5 DSEL H2AZ2 PABPN1 MAPK10 TF TBCEL FZD3 NUAK1 DDX6 CDK13 LIMCH1 RAE1 SCN1B CXADR SGIP1 FAABTP TMBIM4 DCAF16 COMT ZNF708 TIMM23 UNC45B QKI NFE2L3 GSR ATP2B1 SFMBT2 MRPS16 PCSK2 PHF10 LZIC NECTIN1 SLC2A11 IFT88 RBM8A COPS5 ITSN2 ATP1A2 CCDC122 CABP1 ME1 ZMYM4 GPR37 PSMA7 DNAJA1 GTPBP6 SRCAP SOBP EZH1 MKRN1 SELENOT UBXN2B EDIL3 SPTLC1 RAB10 IL4I1 NRG3 FAM13C ITSN1 ENTPD1 TENM4 RBBP6 SH3GLB2 DARS1 TATDN2 RANBP3 WDR17 C1D NBPF8 DEFB109B PTPN4 CRYM CHORDC1 SERF1B IFIT3 PIK3R1 TRIM69 SPNS2 LETM1 ACBD7 SURF1 PIK3CB UBAC2 COG3 PLEKHA1 WBP4 FKBP3 N4BP2L2 TCF4 NSG2 KALRN ZNF507 SORBS1 PTPRD MYT1L BCAT1 CEBPZ KPNA3 CBX1 CACNG8 FAM13B FAT3 GRIA4 NBPF15 EPN2 SCG3 IFT122 TM6SF1 NKIRAS1 FMNL2 ERI2 STAU2 TMSB10 GRIK2 JMY AKT3 SPTAN1 CSNK1G3 FCF1 MATR3 NPIPB4 GCSH LMTK2 PCDH17 ANKRD36C SBF1 IARS1 SPCS3 AKNAD1 KCNA1 HMBOX1 ROCK1 CDK11A DPP6 RNF138 SLC44A1 CADM2 LRRC41 CLASP2 S100B FASTK RGPD5 CEP170B LMAN1 HLA-F KCTD7 ARF6 STAT1 HLA-E FRG1 AGO4 STAG1 USP5 BIRC6 SEPHS1 MTX1 TRMT9B PGAP6 KLHL12 UNC79 LRP6 PHF14 SYNE2 APOL4 HSPA1B TLK2 HDGFL3 NPTX1 KIDINS220 RNF115 CHMP4A ZCCHC14 CXCL9 INIP CBFA2T2 TUNAR RSKR MAB21L3 CSMD1 ZFP36L1 SAV1 OTUD4 CHMP2A BTF3L4 RPS16 RBM39 RPL24 ARMC8 AK5 INF2 REST NUDC ELAVL4 GTF2F1 C1orf115 RGPD6 EXOC3 TXNRD1 DESI1 NYAP1 GRK4 PARP8 FAHD2B HAS3 TIAM1 FAM86B1 EIF4B TNRC6B FAM168A KHDRBS2 LIN7C IFNAR1 OXNAD1 CHURC1-FNTB PZP YIPF4 MRPL47 TM9SF1 PHKG2 PAK2 RASA1 PLEKHM3 LONP2 CAND1 KCTD12 CHD2 PHTF1 SEC22B ZNF219 HSD3B1 ITGB6 CELF1 ARL4A HMGCS1 EIF4E2 CIAO2B ZNF780A MXRA7 DLGAP1 UBE2V1 OGDH PCCB MAGI1 METTL6 PPP2R2B ISOC2 KANSL1 SPEN FAM220A GOSR1 CGGBP1 RIF1 UQCRB PCDHA8 GSN TLDC2 INO80E ABHD14A PHAX ARL2BP SLC35A5 HERC1 AGBL5 RGS7BP SARS2 KCTD9 CTNNAL1 ANKRD6 NEFL GABBR2 UNC5A MGAT5 POM121 TMEM106B DNAJB14 RASA4 ANKRD10 TRIO CRYZ SUDS3 CALM1 SRSF6 NDUFC2-KCTD14 NUCKS1 CPSF6 DAPK3 COX20 R3HDM2 DENND5B ETFA DNAJC9 KCNC2 DGCR6 SLC25A27 HSPA4L PDCD7 NPIPA5 CD276 EDEM3 BCL2L2-PABPN1 GDF11 POLR2E KATNAL1 PTGR1 ETFB PDE1A PTPRA SLC4A4 RPP14 CREBBP LDHB DACT3 CAMK2B PCDH9 DUSP3 CRTC1 BBS2 PTEN R3HDM1 GFPT1 TMEM248 EEF1G CADPS SMG5 RBMXL1 SPRN NDUFA10 NCS1 GRIA2 INTS4 ZNF106 CKAP5 KIAA2013 CDH10 SS18L1 BMS1 NIT1 NBPF11 SUN1 PRKRIP1 SRP9 ZNF641 CPD SLC9A4 KIAA1143 CNP THOC5 IPO7 PGPEP1 FRY SNX22 ASPA NOVA1 CRCP AKR7L ARL17A SON BCL2L14 NDUFC2 ATM CCNK ANK2 PABPC1 PAICS GIGYF2 H1-4 SCD MFSD6 GPALPP1 CCNT1 SMARCA4 KIF3A MAD2L1 ARHGDIG DIP2B ADAM22 NPIPA7 ZNF587 CLN8 FBRSL1 LRRC7 TRAK2 STAG3 SCN3A ITPKA RASA4B MYORG SPECC1 SCD5 MXD1 CWC27 LRRTM4 PRXL2A WARS2 C17orf75 NPIPB5 LHX2 LRRC49 TBCB SMPD4 ABCA5 ELF2 SPATA31G1 RFPL2 NCAM2 NPB UBE2M GOLGA7B ULK3 FOXO3 CD68 BLOC1S6 FBXO17 STRN VHL RERE DHDDS ATG10 ZNF141 GOLGA8B SMG1 WNT5B MTCL2 MTDH TMEM230 ZNF638 FTH1 PRNP ACSL3 POM121C RFPL1 YES1 CAMSAP1 FARP1 DNM1 MARCKS GRM7 POLR2J3 ATP5IF1 SNX5 DYNC2H1 DLST CIAPIN1 RNF24 CSNK1A1 PMS2 NEDD4 PTPRS RFTN1 KCNJ3 PCYT2 SHISA9 DPY19L1 RBFOX1 PEF1 NKAIN2 MARCKSL1 HES1 RPL36AL NPC1 L3MBTL2 TNFAIP1 SEMA5A USP4 CREBZF NPIPB3 IGF2R PPP1R12A MRPL50 SMIM14 TRIM2 GOLGA8S CTNNA3 RBL2 PAQR6 AIDA P4HA3 TMT1A STOX2 AGPAT4 TRAPPC9 SDCCAG8 YAF2 CTNND1 CTNNBIP1 CXXC5 HERC2 CDR2 COPA ZNRF2 VPS53 GOLM1 PPP3CA ARF3 NPTXR ACY1 NIPA1 ZNF33A CHURC1 MAFG PGAP1 ZNF443 CNPPD1 UBLCP1 CCDC136 CISD2 ANKRD36 SNRNP200 MNAT1 CTBP2 LRRC37A FLCN SERINC1 KCNQ2 PPP4R2 CCDC126 FAM184B IL17D MBTD1 TERF1 TEAD1 RALGAPA1 RALBP1 PEG3 ZNF440 OGA GYPB NALF1 STAMBPL1 UHRF2 MICB ATP2C1 GTF2I BRD9 KYAT3 FAM110B CKMT1A SNRPN ASCC3 FDX1 SLC9B1 SYT15 ISLR2 RAD1 NKTR KIF27 ZNF84 CEP72 CFLAR STMN3 PLCB1 AMER2 MYO3B PGM2L1 ACTB ADAM23 DCUN1D2 NUP88 SGTB PRRC2B CD47 PPP1R14B RSRC1 DNAJC5 ZNF587B RNF4 MYH14 NCOA6 EIF4A1 METTL2A CDC42BPA NEDD4L CCDC144A NRXN1 NECAB1 ATP6V1A DONSON NICN1 NUDT16 HNRNPU RING1 LSS CLSTN1 PCDHA1 PCDHA6 OSTC DCTN4 SYT1 PPP4R3B TOMM40 OGFR TMTC4 MED13L CAP1 HCRTR1 PLXNB1 RASSF4 ZNF721 ACTA2 ODF2L PAQR3 TTC3 HYDIN LYRM2 SMAD9 CYRIA ASPHD2 ZNF704 GSK3B EIF4A2 PLEKHH1 ADARB2 KCNQ1 VPS13B MIGA1 TRABD2A PTPN18 BACE1 ALDH6A1 C12orf76 ZMYND8 SNAP25 STK39 PINK1 SAMM50 SURF4 PILRB PCDHA10 RPL27 THRAP3 ZBTB47 PSAP ANXA7 DENR TVP23C ALMS1 ETF1 SLC25A51 LARP4B SELENOH HIRIP3 SNAPC3 AAMDC GFOD1 ZNF814 CD59 LRRC37A2 CACNB4 VPS4A PNISR LAMTOR3 NCR3LG1 ZNF592 ZNF324B MLLT1 PEDS1-UBE2V1 ZNF445 SCFD1 FAM185A ANKRD36B FBXO21 RILPL1 AGGF1 CADM3 CTDSPL ADGRL3 NSRP1 CELF4 NXPE3 RIMS3 NUP153 LPXN CKMT1B TNFRSF21 MYO18A SULT1A3 VPS13A B4GALT2 ZNF585A DUSP7 RAPH1 CLDN11 TVP23C-CDRT4 ANKRD13A GABRB3 WIPF3 MTCH2 DMXL1 TXNDC12 HSD17B1 NBPF1 NBPF3 FLRT2 RBM4 NFASC MCM4 GATD3 NUS1 KCNIP2 ENSA PYGB TMEM59 SAR1A ADGRB3 CCNI KCNQ5 PLEKHA2 ZMIZ2 RPRD1A BZW1 CAMK1D WDR33 RAB3GAP2 ZNF611 COX4I1 ZNF121 NCAM1 JARID2 TOMM20 SMAD2 CCDC82 GPATCH2L CFAP126 EIF4E RABL2B SPATA22 NBPF9 CHFR NUTM2D MIGA2 ZNF789 KIAA1328 COQ10B POFUT4 CAND2 VWA5B2 INPP5E KCTD16 PTPRT NPIPB11 UFD1 EIF4EBP2 AMD1 DFFA NEDD8 THAP12 NUP98 WSB1 UQCRC2 CASTOR2 ANKRD30BL C19orf25 SARM1 RABEP1 SH3PXD2A LRP1B CUL7 OSBPL1A RAMAC MORC3 ADCYAP1R1 DCUN1D1 ETNK1 UPF3A TBCCD1 ABI2 SRGAP2C SESN1 BLTP2 GGA2 PPP2R2A STRADB TMEM45A PIGX ATP9B WAC MIPOL1 C2orf72 VEZF1 STK35 DIRAS1 ZNF785 PNMA2 CFAP54 PLEKHA5 HIPK2 TENT2 CLCC1 ZNF783 C5orf63 SORT1 FAHD2A KAZN MDGA2 CALU PCMTD2 HOOK3 GOLGA8A SLC35F5 CASKIN1 C5orf22 RBM6 SPG7 SLAIN1 NFIA NBEAL1 SND1 FAM228B SMAP2 STRBP TMEM167A BASP1 FER CPEB3 SLC39A7 KBTBD6 COX18 PHYHIPL E2F6 AK4 PABPC4 UNC5C DLG2 UBE2K RAB14 STX6 ANP32A DCAF8 CBX5 NUP50 KIF21A IRGQ CNTN2 POU6F1 UFM1 ZCCHC2 SLC1A2 CNTNAP2 EIF2B5 PDAP1 ULK1 DPP10 MICOS10 ABCF1 YWHAE ERCC3 MTA3 STMN1 NBR1 C19orf12 RBM14 SRGAP2 RBM23 JCAD RNF157 PPP1R12B LSAMP SBNO1 PRKCI SETD3 PDXDC1 ANKRD17 SOD2 RRAGD SLC6A17 NNAT FSD1L NRAS STAT5A ZIM2 RAB3C CLDN12 MINK1 MYO6 SLC6A7 RAB6B KLC1 ZCCHC7 VPS16 NBPF10 IPO13 SLC45A4 FAXC SF3A3 CNNM1 RPL32 AHR NRCAM GFOD2 LRRTM3 RBAK ZNF746 FOXP1 ORC6 ACSL6 KIF1B DCUN1D3 MAP7 UNC80 DDI2 ELFN2 HDDC2 CCNI2 KCNH1 GOLGA3 GNAQ RGS11 AKAP11 COMMD4 ZNF335 AVL9 TAOK1 TRPM7 COPS2 OVOL2 CDH22 CYCS KIF5A MAPK8IP1 UBXN7 TRA2A ZMAT3 DMAC1 RSL1D1 AHNAK2 DNAJA2 SH3TC2 EAF1 FNBP1 CTNND2 A2M UBE2D2 FLOT2 ATRNL1 RGPD1 KPNB1 FAM163B DENND1A FRYL SSR1 SPRED1 PDE4B DOCK3 PPME1 ATMIN GATAD2B CNTNAP3 OTUD3 KCNT1 ERC2 FLNB HIPK3 ACADS ARPP21 PA2G4 DRC2 ZNF506 PVRIG SLC43A2 CHTF8 ZNF609 NOTCH2 MZT2A SACS ABHD14B CACNA1D CPLANE1 UBE3A CASP8AP2 BIN1 SQSTM1 TULP4 MBNL2 ZBTB10 CEND1 ESR2 CDH13 PHF21A LGI1 ZNF140 ZSCAN32 BAZ1B SYNJ2 MRPL19 HDAC3 LRRC37A3 SMARCA5 ACADSB SPARCL1 CERS4 INTS1 NSUN5 NDUFAF4 WASHC2C LRRC58 AMT ANKRD26 MAP3K10 SCGB2B2 ARFGEF3 DIP2C PPIA SEL1L UGCG LUC7L2 MAP3K7 MYLK WDR7 PPP1R16B NFAT5 FAM135A TK2 LRRC37B FAM204A RUNX1T1 SLC8A1 ZSCAN30 CACNA1E PEX6 TUBG1 FAM120B ZNF417 MTPAP GLS PCDHA3 GMPR2 TPI1 ZDHHC11 HOMER2 ZBTB11 CPE TMX2 BOD1L1 ADGRL1 HIF1AN PGAM5 RBBP4 VTN ATP6V1C1 TATDN3 TUBB4B SIK3 FMN1 AAK1 ZNF483 SCAMP5 DHFR2 ZC3H6 OSBPL8 CACNA1A CHL1 TGOLN2 COA8 GAREM1 PDPK1 FBXO34 BMP2K EEF1AKMT2 EXOSC6 TCAF1 NPIPA1 DCLK1 H2AC6 NFIB GPC1 ARL17B NEGR1 STAT4 XKR8 SEZ6L2 CNTN1 GCC2 RASL10B FRA10AC1 NFIC DICER1 ZNF585B CIPC PAPOLA RORA NDRG4 KSR1 NNT VSTM2A MDH2 BBOF1 ZNF207 EPHB6 ARL5B MCFD2 SLC38A6 MAF PLXNB2 RYR2 CDH2 RICTOR TMEM181 RBM15 HEXIM1 C1orf146 HECTD2 DMGDH FMO5 RALYL TAGLN2 CLOCK TCEA1 TVP23B MKLN1 FAM133B SORCS1 TSPAN9 ZNF280D LYRM7 RPL7L1 PCDHA11 ZNF710 PSPN STRC TNRC6A LNPK KCNH7 CELF2 GPI HMGN2 ELF1 DDX19A SPAG9 TPD52L2 CCDC24 CYRIB MAPT TSPAN31 WASL GTPBP10 CTNNB1 WSCD1 PRDM4 PIGH THY1 SPRYD7 RRP7A TMEM170A HMGA1 SAMHD1 RBM26 TTLL7 ZNF584 CCDC14 NELL2 ATP5MC1 PKD1 ZC3H3 GOLGA2 RIMS2 RPS23 BTBD9 CCDC88A RRAS2 BOK KCNMA1 NRXN3 FTO TBC1D7 PHC3 ZNF394 CDS2 CLP1 PRRC2C SEC16A PCDHA7 FBXO15 SNN FMC1-LUC7L2 CNTNAP3B AHNAK BRD3 TMX4 PTP4A2 MPRIP YPEL1 SP1 FAM193B UBC DUSP8 FSIP2 PPM1F ZXDC UGT8 DBNL CCDC6 RWDD4 RBM48 PDIA3 ROBO2 CAMK2D APP CROCC RSL24D1 ZNF254 IRF2BPL PSMB2 SLC39A5 TMED10 SNTB2 BLTP1 SV2B RPS20 TMEM63B MBP SNURF HLA-B EXOC6B IQSEC3 SEZ6L METTL2B DST ITPK1 ZNF286A PCDH7 NECAP1 KLC4 SCLT1 EEF1D AXDND1 ELP2 ERBB4 ARHGAP21 KIAA0930 C1QL1 PDE8A YPEL4 KAT2A EIF4E3 ZNF471 APPL2 PLEKHG1 CNOT7 GALNT2 TBK1 ANKS1B SIRPA GLUL CYFIP2 POLR1E IFT70A SDHAF4 RBM14-RBM4 OPN3 PLGLB1 FOXG1 RPL15 TPPP FBXL2 SIL1 PTMA TCP11L1 ZNF468 ZNF397 ATP5F1A HPCAL4 MUL1 ACOT13 PEX5L ASH1L MAP2K4 NUP62 MICOS10-NBL1 MRPS10
Column: NIHMS1534152-supplement-5.xlsx-ASE_HGNC-ba9_ctl
Caption: control groups providing further confidence in the reproducibility of these results (Fig. 3c and **Supplementary Table 3**)

Paper: PMC6750256 (part 3 of 11)
